Source: Rummagene, which extracts columns of genes from supplementary tables. Genes are given as human symbols even where the study used another organism, and not in the table's order.

Genes (882): UPP1 MSLN H1-2 LAMP3 CD300E S100A12 CENPN SGO2 COL1A1 ASF1B APOE NR4A3 TPX2 CTSB HMOX1 MCM3 DUSP1 TYROBP PHF19 MXRA8 CD47 VMO1 NFIB PKMYT1 H3C2 HCAR2 KLK7 GPR34 RNASEH2A MAFB MKI67 CLEC4E MMP14 KIFC1 CDKN2C PIM2 SIGLEC10 LAPTM4B HMGA1 NID1 CDCA7 SNAI2 ITGA4 SPARCL1 PDLIM4 SIGLEC1 SPON2 CLEC10A G0S2 PRKCI COL6A3 JPT1 RRM2 MT1F FBN1 H1-0 MS4A7 BCAM FCER1G FOLR1 TUBA1A TMEM176A BTG2 IL18 INCENP LAIR1 AQP3 C1QA CST6 OCIAD2 RGS16 ACTA2 HLA-DPB1 SELENOP P2RY13 EBI3 LMO2 C12orf75 TDO2 CD38 PNP ANLN CYBB FTL NREP GJA1 CALD1 PLPP1 IL32 SLIT3 HLA-DOA NUF2 PMAIP1 SLC11A1 HTRA1 CSF3R ITGB2 IFI44L SLPI SRGN BASP1 GIMAP7 DLGAP5 NT5E GAL3ST4 DNAAF1 NRGN NCAPG FSCN1 TUBB TLR2 LBH LOXL2 DUSP2 COLEC12 SPP1 MND1 CCL11 FBP1 HELLS CDCA8 SOD3 ADGRE2 CLSPN AIF1L TNFRSF9 KLK8 PLTP COL16A1 LGALS2 ANP32E HPGDS PPP1R14A HLA-DQB2 CD1E NCKAP1L PHLDA2 PMEPA1 STXBP6 RAD21 THBS1 ST14 ADAM12 LILRA5 EMP3 GPX3 CCNE1 PXDN ITGA11 NOTCH3 BUB1B MSR1 SNAI1 SELENOM DUSP4 MX2 NDRG2 PIMREG CTSK TNFRSF4 ADAM8 NPL UCP2 VAMP5 MYLK IGSF6 SPARC HTRA3 SPOCK2 IL2RA HLA-DMB H2AC25 SACK1D RNF130 H2BC12 SRPX CDCA5 TYMS CCND1 FBLN2 CD69 RHOB KLK10 H3C8 GMNN FAM20A MCM2 ARHGAP18 CD72 GIMAP4 ADAP2 SGO1 RGCC NUSAP1 ISLR MNS1 CCL8 KCNN4 FSTL1 TACSTD2 SAMHD1 TMSB15A CCN2 SPTBN1 CCL4 CCL3 SNX10 KIF23 SOD2 GLUL MAP1B ATAD2 H2AC16 CCL3L1 ETS1 GLI3 ITM2A H1-3 HMGB3 VASN HCAR3 IL1RN ANPEP THY1 RCN3 CTXN1 ENG LILRB1 CTHRC1 PCLAF KYNU ITGA5 CCNF P4HA2 ADAMTS2 COTL1 MT1E GPR25 ISG20 BACE2 UHRF1 SYTL2 IL1B HSPA5 TNFAIP3 S100A16 CXCL12 IFIT1 KIF4A MGAT4A TIMP1 WARS1 TRIB1 ADM NBL1 COL3A1 KCNMB1 CD209 PTN PI3 NEURL1B EIF4EBP1 RNASET2 CLEC5A FAP S100A1 FCER1A RFC4 TRIP13 COL5A2 CKAP2L KPNA2 PLA2G7 MDK CSF2RA BCL3 FBLN5 EMP1 NTM IER2 MEST FAT1 PALLD HEG1 FBLN1 IL7R MMP1 LCP1 BUB1 GPR65 CD68 RETN PDGFRA PTTG1 VCAM1 DPYSL3 CD9 DUSP6 C1orf54 LST1 TUBA1C NHERF2 COPZ2 CD82 BGN TSC22D1 S100B IER3 PLD4 TMEM176B HLA-DQA2 FBXO5 TXNIP CCDC80 MXD3 CDKN3 UCHL1 ASPM PLOD2 KIF14 H1-1 CAPG CTSZ C1QC MCM4 DNALI1 FGL2 CD3D ITGAX MXRA5 FCGR1A CD53 OLFML3 NCAPH ARHGDIB SLCO2B1 TRAF1 COL6A1 CKAP4 MARCKS ACHE IFI6 MCM7 LRP1 OASL MCM6 TREM1 PCNA CTSD GPM6B PYCARD CDCA2 TCF4 ENPP2 TOP2A PSAP ECT2 HSPA2 RGS2 ICAM1 LAMB3 SEMA3C CSRP2 CDK1 CD248 CRABP2 VCAN KIF20A TROAP FN1 NKG7 LOX MT1X APOBEC3A CKS2 BAG3 HLA-DMA ZWINT HLA-DQA1 GPR84 A2M TBXAS1 CCDC102B MS4A4A H2AZ1 CXCL3 SLC31A2 GATM CTSL NRP2 PRRX1 C1R SPAG5 LSP1 COL5A3 SOX4 KLK6 SPON1 LAMP5 NFKBIA GUCY1A1 BCAT1 MEF2C DIAPH3 ITPKC IGFBP7 SLC7A7 RNASE1 DEFB1 SPI1 COL4A1 CORO1A APBB1IP ARL4C MFGE8 IFIH1 CALHM6 KIF18B CLU APCDD1 MCEMP1 LMNB1 NDC80 TSC22D3 B2M CKAP2 IL4I1 EREG CDC20 CERCAM PLEK2 LILRB4 GPNMB NCF1 CENPM FMNL2 BCL2A1 ATF3 AQP9 CSF1 PLK1 FNDC1 ANXA1 DEPDC1 TACC3 KCNMA1 PHGDH RNASE6 VIM CDKN1A COXFA4L3 COL14A1 THBS2 COX7A1 TNF CENPK LIPA PLAT PTPRC MAF KRT18 VSIG4 ZEB1 ADAMDEC1 UACA IFIT2 RARRES2 PMP22 VEGFA OLFML2B HK2 GDF15 MYO1B ZEB2 TMEM158 TK1 CXCL8 MX1 FOSB TWIST1 IGFBP2 ORC6 SPHK1 CD55 STAB1 POU2AF1 JCAD C5AR1 APOA1 SGK1 AEBP1 CDCA3 MZB1 IFI27 MME FCGR2A HLA-DPA1 FOXM1 NR1H3 KRT8 MYL9 COL5A1 TUBB4B RIGI XBP1 CD1C TUBA4A MPP1 COL6A2 CDH11 FPR1 PTAFR IGFBP6 KIF11 DUSP5 MFAP2 MARCO CX3CR1 CXCL10 H2AC11 PLAUR SQLE ARHGAP29 HJURP PPIC IL10 TGFB1I1 TIMP2 NCF2 CCNB1 CKLF HLA-B IFITM1 CA2 APOC1 CD24 CCNA2 HMCN1 GYPC CD52 OLFM2 EZH2 GBP4 FABP5 MT2A ACP5 AIF1 CFB ZNF385A CD83 IGFBP5 IDO1 FCN1 CD44 CEP55 CCNB2 CCL4L2 GNG11 MT1M COL1A2 SERPINF1 SPC24 S100A9 KNL1 NUPR1 GRN GADD45G PKIB RAC2 MMP11 EVL FEN1 LAMB1 ID1 SERPINA1 RAD51AP1 SLAMF7 CREB3L1 GPSM2 CSF1R SLC16A3 MT1G CKS1B FOLR2 SDC1 TNFSF10 ANTXR1 HLA-DRB5 NCAPD2 CDC45 SPC25 EGR1 HLA-DRB1 FCGRT HSPA1B JAML ENC1 MS4A6A KIF20B KLF2 ITM2C S100A6 HMMR TIFAB MPEG1 FMOD HSPG2 NID2 DAB2 ADIRF IGF1 SPINT2 ISG15 RSAD2 CD27 MFAP4 IGFBP4 KRTCAP3 CNN3 HMGN2 PDE4B KNSTRN CXCR3 AURKA CCL2 LGMN SLAMF8 CDKN2A HES4 CD4 PLXDC1 CTSH C11orf96 CENPE PBK TNFRSF12A H2BC11 LTB CCL7 C21orf58 TNFAIP6 POC1A ZNF331 PRDM1 C1orf162 NR4A1 ADAMTS12 HERPUD1 FCGBP SOCS1 MYC CCN1 H2BC9 CD84 SULF1 CDKN2D C1QB PSRC1 ARHGAP11A TGM2 PDLIM1 ALOX5AP TYMP C3AR1 KRT19 E2F1 HCST S100A10 SLC39A8 RARRES1 H2BC18 CD79A CYP27B1 FKBP10 SERPINH1 LTC4S EGFL6 COL15A1 GJB2 LTBP1 PRC1 STMN1 HS3ST1 FXYD5 FHL2 SERPING1 KIF22 KLF4 H3C3 RAB42 ZFP36 INHBA C1S POSTN RASSF4 ECM1 PILRA OAS1 HLA-DRA AOAH SNCG USP13 GGH GLIPR1 DYNC2I2 EFEMP2 NRP1 FKBP11 TPM1 UBE2S H1-4 CENPW SDF2L1 CTSC EPB41L3 TPM2 H4C3 TREM2 CRIP2 GLT8D2 NR2F2 CLDN3 RHOBTB3 RRM1 SMIM22 RACGAP1 CENPF EMILIN1 KLF10 ARHGEF39 MSC GTSE1 CXCL14 ALOX5 TNNT1 TMEM106C GADD45A JUN PRKG1 EGLN3 LY96 CHN1 F13A1 TXNDC5 TUBA1B HLA-DQB1 CST3 CPXM1 GPR183 KIF2C BEX3 CPVL GAPT TIMP3 ESCO2 CDC25C PCOLCE PPP1R15A COL18A1 CAV1 FAM111B NFKBIZ DCN UBE2T LAMC1 S100A13 FRZB ATF5 CDC6 NEK2 FOS LIMD2 NNMT CXCL11 RPL39L S100A4 LYZ SDS COL10A1 C3 LHFPL6 CAVIN1 PCSK5 ASS1 PDGFRB SVIL CCDC34 CDT1 LAMA4 EHD2 TAGLN IFIT3 OLR1 MNDA PRSS23 LILRB2 SH2D2A CTSS CD74 CYP1B1 F2R TNFSF13B FGR S100A8 H1-5 CD93 GUCY1B1 EYA2 CD48 CENPA COL12A1 CENPU DLC1 CCL5 FOLR3 CEBPD PDLIM3 LGALS1 STAT1 HMGB2 FCGR2C GGT5 LAMA5 MMP9 PDPN SELENBP1 MYBL2 OTUD1 BIRC5 GAS6 ITGA1 LTBP2 LOXL1 WFDC2 H2AC6 CD163 SLC2A3 HCK KLK5 KIF15 MUC1 SERPINE1 GADD45B CFH MRC1 CDC25B MAD2L1 SPRY1 GINS2 RNASE2 CXCL16 MMP2 TNFRSF21 PLXND1 SMC4 CST7 AURKB H2AX GGTA1 ABCA1 CD7 PLAC8 MGP CD2 LHFPL2 MGLL COL4A2 PLXDC2 GBP1 PLPP3 CD14 EZR EDNRA LSR COL8A1 ABI3 UBE2C SOX17 TMEM98 DERL3 CPE PLAU
Column: 41416_2024_2894_MOESM12_ESM.xlsx-S5BMyeloids_7clusters-DEGs-gene

Genes (188): CCL22 AFG3L2 CMKLR1 FTL WTAP TMX1 ATP6V1E1 ACTR3 HYAL2 CD48 PDCL UTP3 IL10 NRBP1 HSPB7 ADO HK3 EMILIN1 MMP19 MYBPH CIAO1 FKBP15 AP1M2 GPD1 CLCN7 EXOC5 STIP1 DOT1L MAPK13 RNH1 PHLDB1 MYO7A CCL19 S1PR2 USP14 CD84 MRS2 HDHD5 CORO7 COQ2 CYP19A1 CYFIP1 ATP6V1D SNX3 CCDC47 MYOF BCKDK ADCY3 SLC31A1 LIMD2 RAB3IL1 CSF1 ARL8B HAUS2 LONP1 NCAPH BCAP31 TIE1 SPR SRC ZC3H15 WSB2 GLRX2 DLAT RRP1 CCL24 FCER1G P2RX7 ATOX1 CSF1R PTGIR CCL18 TDRD7 STX4 CYBB SLC66A1 GP1BA NECAP2 IGSF6 CXCL9 TMEM70 SCAMP2 FANCE KIFC3 MYH11 CLTC RELA OTUD4 IFNAR1 KCNJ1 HAMP SLAMF8 NDUFS2 LILRB1 SLC49A3 SDS PTPRA SIGLEC7 FPR2 DNASE2B LAIR1 ANXA2 DAGLA STX12 FOLR2 ACP2 ADCK2 DNAJC13 ATP6V1H TRIP4 MARCO FPR3 AGPS PRDX1 FAM32A OGFR ITGB1BP1 SLC11A1 BLVRA ABI1 SLC25A24 LONRF3 TFRC CALR CD80 SIGLEC9 ATP6V1F TSPO C1QB TMEM33 VSIG4 ALCAM LILRB4 ARHGEF11 MSR1 ZMPSTE24 S100A11 CCL8 ATP6V0C C1QA COX5B MRPL40 MRPL12 ATP6V1A HEXB CD300C SIGLEC1 TPP1 FDX1 PKD2L1 SLC1A2 KCNK13 WDR11 CD163 LAMP1 ACTR2 ADRA2B ABCD1 CLPB TFEC CCR1 NARS1 SLC6A12 ITGAE CHIT1 CCL1 TBC1D16 IL12B CCL7 ABTB2 VPS33A CD63 VIM C3AR1 SPG21 IL17RA MYOZ1 KCNJ5 MS4A4A UQCR11 NDUFAF1 CLEC4E ADAMDEC1 TREM2 CYC1 ELOC MT2A PLEKHB2
Column: 41416_2024_2894_MOESM12_ESM.xlsx-S5C_Signature_Genes-Signature_Genes_Used_to_Define_M1_M2_TAM_MDSC_Angiogenesis_and_Phagocytosis_Phenotypes

Genes (159): LILRA2 DNASE2B LILRB4 SDS TPP1 CCDC85C NFS1 SNX5 MFN1 SDCBP UNC50 SNX3 VTI1B EXOC1 SLC66A1 ZNF219 KCTD5 AP1B1 HEXB FLT1 SNX2 NDUFB1 PDCD6IP FKBP15 FTL ARMH3 ATP6V0D1 ACSM5 BTBD1 HSPH1 LONRF3 ANKFY1 HEXA NCKAP1L FH ABCD1 ALK MMP19 MYO9B ZC3H3 ADCY3 CARD14 POGK HPS1 AKR7A2 TREM2 GLB1 ADAMDEC1 KCNJ1 TNFSF14 NAGPA SLC39A1 PDE1B OS9 STX18 GGA1 GORASP1 ANGPT4 SMG5 VPS35L ELK1 SLC25A24 SLC6A7 HAMP TBC1D9B XPNPEP2 CD63 ACP2 VPS35 CYFIP1 MYO15A TFEC ARHGEF11 AQP8 UCP3 PEX19 CCDC88A BAIAP2 MYOZ1 SLC6A12 IFNAR1 CANX NCAPH CD52 IARS2 SLC9A6 MSR1 ALDH9A1 SLC25A46 FGR DNASE1L3 CD81 HS3ST2 UBXN6 WDFY3 CAMP ATP6V0A1 CEPT1 KCNJ5 ATP2A2 CERT1 MRM1 TMED5 TMEM184C MTMR14 SNAPC2 VPS53 ADRA2B WASHC5 TAF10 KCNK13 PLEKHM2 SLC38A7 UGP2 ARFGEF2 SPG21 TMEM9B OSBPL11 ATP6V1D MS4A4A BCAP31 S100A6 GUCA1A TMEM70 SLAMF8 SLC31A1 CLCN7 STX4 AGGF1 USF2 ANXA11 SCAMP2 ZCCHC4 VSIG4 DHX57 PABPC4 ATP6V1C1 SNX1 COMMD9 GPD1 P2RX7 EFR3A MARCO TSPO LAIR1 CDS2 RIN2 ITGAX GSTO1 GABARAP PICK1 ALG9 IPPK HADHB NPR1 FDX1 ARSB LAMP1 NOP10
Column: 41416_2024_2894_MOESM12_ESM.xlsx-S5C_Signature_Genes-Unnamed_1

Genes (9): APOE CD163 GPNMB SLC40A1 C1QA STIM1 SIGLEC1 C1QB TREM2
Column: 41416_2024_2894_MOESM12_ESM.xlsx-S5C_Signature_Genes-Unnamed_2

Genes (8): OLR1 VCAN CEBPA S100A9 IRF8 S100A8 STAT3 FCN1
Column: 41416_2024_2894_MOESM12_ESM.xlsx-S5C_Signature_Genes-Unnamed_3

Genes (25): VCAN PTK2 ITGAV TYMP VAV2 STC1 CCND2 EZH2 E2F3 FGFR1 CCNE1 FYN VEGFA NOTCH1 EDN1 FGF18 SPP1 CXCR4 MMP9 JAG1 PDGFA TNFAIP6 CD44 JAG2 HEY1
Column: 41416_2024_2894_MOESM12_ESM.xlsx-S5C_Signature_Genes-Unnamed_4

Genes (897): DHRSX MT2A MOB1A RPL8 CD47 ATP6AP1 NAA38 PLSCR1 ANPEP PNPLA2 PDIA3 SLC25A6 RPL6 INSIG1 TNIP2 DHX58 PSTPIP1 SLC43A3 SDF2L1 ZFHX3 RIN3 RPL23 LILRB4 ENO1 SH3PXD2B RRBP1 SLC2A6 MAF FDX1 ACP2 CORO1A MINK1 REL GRINA MIF IFI44L PLBD2 RPS3 GSTP1 ETV6 TMEM176A PPIA SCARB2 SNX20 UBE2Z NFE2L3 RNASE6 MT1F GRN FHL3 RER1 BLNK GSN EPB41L2 ADAM8 RPS23 VAMP8 SAR1A PARP14 CSTB FBXO6 EMC7 NDUFC1 EIF4B ATG3 TGFBI COMT HSPH1 IRF1 ANKRD37 MCOLN2 DUSP1 HSP90AA1 VCP KLF10 RPL27 PSMB6 MYADM KCNN4 FERMT3 NFKBIE MYD88 PHPT1 SIRPA DMXL2 POMP PARP12 HSPA1B OAZ1 APBB1IP RPSA ISG15 MBD2 ITGB2 HLA-A AIG1 RESF1 RPL12 TXN RPS24 CYBB ALDH2 CBR1 RBM3 ADISSP MEF2A TALDO1 RPS3A SLC16A3 PSMB9 MX2 PSMB3 TNFSF10 CXCL9 AP1S2 CNTRL IL15RA ABCA1 ISCU CIAO2B MFSD12 CHMP5 EPHB2 CXCL11 MAP3K8 CTSH KLHDC7B NDUFB2 WSB1 HNRNPA3 FAU GNA15 LAMP1 RBX1 SPI1 CCDC71L DUSP6 RIN2 LILRB2 RPL3 FMNL1 RPS13 JOSD2 FPR3 UQCRB TXNIP HNMT DDIT4 DHRS4L2 PRDX1 CCR1 TOR1B NMI GLIPR2 JUND CYB5A GNPTAB LTC4S DNAAF1 GRB2 CALR TMEM123 TSPAN33 PPA1 CCL3L1 PRKCD BIN1 TIMP1 RSAD2 AKR1A1 ATOX1 GK FN1 MRPS18C CD52 PSMA6 ENG CD83 PNN NR4A1 CALM2 UBE2J1 ALDOA UBA52 ANXA7 UNC93B1 PLD3 RPL7 ATF3 RPS26 RNF181 CCNI KMO RAC1 TTYH3 RPS11 VEGFA CD163 NCK1 HNRNPA1 IFIT2 BLVRA FCGR2A SPCS3 IFNGR2 CTSS RPL14 NINJ1 OAS2 PHACTR1 JAK3 EEF1A1 BTF3 RPS9 COX7C BST2 MRPL41 LAMP2 FOLR2 SCAND1 GCH1 RGL1 IFIH1 ATP6V0B TXNDC17 SLC25A5 RPL18A KLF6 CISD2 OASL CCNH USP18 DTX3L CCL4L2 SLC7A7 MEF2C TRADD RPL30 A2M HLA-DPB1 XAF1 CMKLR1 AIFM2 NT5C3A THEMIS2 TNF CD82 IFI6 SGK1 ANKRD22 RETN DTX2 HELZ2 TGFBR1 GLIPR1 VAMP5 KLF2 HLA-DRA CD38 PSMB1 NAPA ITGAV PTGES2 PKIB XRCC5 TBC1D2B STAC3 HSPD1 RAC2 RAP1B TMEM176B RPS19 UBC IGSF6 ARHGAP15 SRSF7 GNG10 GCA C3 RPL27A VIM GAPT RPS19BP1 NRP2 MMP14 TMSB10 RAPGEF1 EIF2AK2 EFHD2 PSMB8 RBMS1 PPDPF LGALS3BP SEMA4A S100A8 EPSTI1 SGPL1 PLIN2 FNDC3B HLA-DPA1 HRH2 VMO1 FLVCR2 CYB5R3 CTSZ APOE ABCG1 RPL21 MPP1 HLA-DQB1 CTSA RB1 AURKAIP1 PSMA3 HFE PDE4DIP NUP214 S100A4 PABPC1 SBNO2 TRAF3IP3 EMP3 RPL35A IFITM2 KYNU RPL13 MRPL14 HMGA1 PLA2G7 RPL15 TOR3A NDUFAB1 FCER1G RAB13 PLD4 ANP32B CCL2 GMPR IER5 COPE EIF3F GPR183 F13A1 PTPN1 NR1H3 UBE2D1 VCAN SEC11C UCP2 HERC5 P2RY6 S100A9 RNF114 SSB OAZ2 RPL5 GPX4 MESD HCK ISG20 SLC2A3 RPL13A LRPAP1 CSF2RB TIMM8B IER2 GADD45B SIGLEC12 BCAS2 GATM JUN PLAUR LIPA MAFB B2M RCSD1 ENPP2 TNS3 RASSF4 PLEC CPNE2 CMPK2 MRPL34 EHBP1L1 FGD4 EHD4 GNAI2 CCL18 RPS14 HSPA1A DNAJB1 IFIT1 RAB34 RPL18 CFD TUBA1C LTA4H PFN1 IFITM3 MCL1 EVL RPL35 CTSL SFMBT2 TCF4 PPIB SERPINB1 TMBIM1 FOSB CKS2 TNIP1 RPS8 AIF1 MVP ZNF331 RAD21 OXA1L ORAI1 DBI ATF5 BAG3 SLC39A10 AQP9 TMEM35B TMEM51 CD9 ARHGEF10L P2RY13 DUSP2 S100A6 RPS5 JAZF1 ATP6V1F ETS2 TUBA1B SLAMF8 IMPDH2 NUCLEOLIN PRDX4 SERPINF1 NICOL1 PLEKHO2 APOL3 OGFRL1 RAB10 KCNMA1 LMNA SPG21 GRAMD1A CLEC4D PLEK KLF4 COX5B TNFAIP6 RPS27A PDCD4 EIF1 FAM20A CD99 TMEM138 HACD4 ITGA4 TTC3 SH3BGRL3 NR4A3 PHLDA1 APOC1 HNRNPA2B1 SMCO4 GBP5 GNA13 RTCB CAT IGFLR1 BRI3 RPL10 SLC11A1 IFI35 AGAP3 OLFML2B GNA12 MAN2B1 HBEGF ARPC2 SLC31A2 ACP5 CASP4 ZFP36L2 TMEM179B RPS6 LHFPL2 MT1E ANXA2 LEPROT CNIH4 DYNLT1 PLXDC2 PHF11 CLIC1 CNP HTATIP2 C1QA TSPAN4 PKM GBP4 COMMD6 JAML TAPBP RPS25 HEXB CAP1 SAMD9 DRAM1 SRSF3 CYSTM1 CTSB HP1BP3 BTG3 HPSE DRAP1 IL1B JUNB CCL5 PIM3 ZFP36 CLK1 SECTM1 GAA RPL31 SIGLEC10 PPIF IFI27 HMGB1 PSMA7 PML EEF1B2 DDX5 FGL2 LACTB SAP30 LAPTM5 CRYBG1 FUS S100A10 MAP1LC3A NDUFB4 EIF2S3 TOMM7 TCN2 RPS12 MMP9 GPR84 RPL4 TMEM160 RPS2 ZNFX1 PDXK ATRX IGF2R C1orf54 PSMD7 IFI44 CD93 IFRD1 RELB RNF130 TAP1 NPM1 HADHA ZFP36L1 EIF3H CHI3L1 PRELID1 POU2F2 MAPRE2 CD63 IL21R CD69 PARP9 IER3 ATP5MC2 NCF1 MS4A6A LYN LAIR1 SELENOS HLA-DOA RPS18 SEC11A DNPH1 RPL24 RPL19 CXCL10 VOPP1 FCGBP TCF12 HLA-DRB5 HLA-DQA2 PTPN12 OAS1 NR4A2 AHR CD40 EIF3L SYNGR2 BTG2 SAMD9L HERPUD1 SDS CCNG1 SELENOT BAG1 MT1M ADAMDEC1 LYSMD2 ITGA5 BAX TMEM165 SOCS1 RGS1 COTL1 PSMB2 NECTIN2 RPS15A IKBKE S100A1 SRI FAM89B OSCAR PSMA5 PDK4 TWF2 GPR34 RPLP0 SERPINA1 SERPING1 IL7R GBP1 CFB SQOR FBXW5 IRF7 RHOB SNX10 MGLL TPT1 MX1 GYPC FOS HLA-B BHLHE40 AOAH RPL37 GSTO1 TGM2 CD300E RPL26 HLA-DMA EPN1 IL10RA PGD CD14 CXCR4 EIF3K LAPTM4A VASP STK17B CCNL1 GNS SLC40A1 IL4I1 GADD45GIP1 TYMP ZDHHC12 GNG5 C1orf162 IFIT3 OAS3 PEA15 STAT2 ALOX5AP RPS20 RALA KDM6B TMEM50A GNPTG RFTN1 MPC2 APEX1 SESN1 RAB20 OLFML3 KRTCAP2 FCGR1A CD300A PILRA C2 HSP90AB1 RPL41 MYDGF UBE2L6 C5AR1 LYZ RNF19B SLC39A8 CALM1 METTL9 POLR2L PRDX2 RPL32 RNF145 RPL36A RPL37A TYROBP TGIF1 SAT1 ADAR TAGLN2 TCIRG1 SQSTM1 ADI1 RPS27 CD44 STMN1 GMFG PTAFR SLAMF7 SOD2 TNFSF13B IMPDH1 SDC3 TREM2 ROMO1 CD48 CD81 WTAP MT1G DESI1 FLOT1 RIGI CALHM6 MARCKSL1 RPL10A LMAN2 ADRM1 CAPG CORO1B SPHK1 HPGDS LILRB1 PTPMT1 ARL8A LRP10 AGTRAP PPP1R15A SPPL2A STAT1 LRRFIP2 CX3CR1 IL18 IL32 FLNA RPL9 RAB5IF CTSC TAGAP LPAR6 STOM ACTG1 MAP7D1 PSMB4 CXCL8 PIK3AP1 LGALS2 MT1X EPS8 SLC2A5 KIFC3 EIF3E PLIN3 HMGB2 YBX1 OPTN PLEKHO1 RPL29 PLTP RARRES1 SDHD PFKFB3 CLPTM1 CFLAR HLA-DMB SSR3 HK3 S100A11 RHOG KLF13 RPS4X EIF4A2 NUB1 PIK3R1 TMEM205 FCGR2B STEAP3 PABPC4 CIRBP IFITM1 LSP1 PFDN5 BCL3 HLA-F CCL8 AIM2 ZNF706 RPLP1 NADK RACK1 EEF1D GNB2 RPL11 LY6E CEBPD NUPR1 NAMPT ATP6V0C NKG7 PLXND1 UQCR11 ARL4A RPL7A NFKB2 COXFA4L3 SIGLEC1 C1orf122 UBAC1 IFI30 ATP6V0E1 REEP5 PSME2 MSR1 CKLF GNAS RPS27L PARP10 DHRS4 MAX ICAM1 ATP1B1 UQCRFS1 CELF2 CLU ATP6V0D1 CLTA IL1RN PSTPIP2 ID2 GALM TAF10 SMPDL3A PPP1R18 GSDMD EPB41L3 EEF2 LAP3 RGS2 LY86 NACA TSC22D3 CARD16 RPS7 EGR1 LGALS9 CLEC4E RRAS ALDH1A1 RPL34 COX8A PTTG1IP FCN1 NUCKS1 BID UBALD2 CYBA HMOX1 TPGS1 RPS16 MRC1 TIMP2 FXYD5 RPL39 PELI1 FTH1 NAP1L1 OSM HM13 CYC1 MS4A7
Column: 41416_2024_2894_MOESM12_ESM.xlsx-S5D_Myeloids_DEGs-gene

Genes (22): HLA-DRB3 HLA-B HLA-DRB1 ENTPD1 CD40 HLA-DPB1 HMGB1 HLA-DRA HLA-DMB ITGB1 HLA-F CD276 HLA-E HLA-DQA1 HLA-C BTN3A3 PDCD6 HLA-DRB5 ICAM1 HLA-DQB1 HLA-A ITGB2
Column: 41416_2024_2894_MOESM13_ESM.xlsx-S6A-Unnamed_0

Paper: PMC11723995 (part 3 of 3)
